Paper: PMC9318449
Source: Rummagene, which extracts columns of genes from supplementary tables. Genes are given as human symbols even where the study used another organism, and not in the table's order.

Column: molecules-27-04629.nxml--Gene_Name
Caption: (Applied Biosystems) following the instructions of the manufacturer on MicroAmp® Optical 96-Well Reaction Plates. **Table 4**  Overview of used gene expression assays and proteospecific peptidesAhRNR1I3NR1H4NR3C1HNF4ANR1I2NR0B218SGAPDHPGK1
Genes (8): GAPDH, HNF4A, NR0B2, NR1H4, NR1I2, NR1I3, NR3C1, PGK1
